Paper: PMC6134794
Gene lists read by software from the paper's tables and supplementary files (Rummagene). Names were converted to human gene symbols, whatever the organism studied; row order is not kept.

Column: 40425_2018_Article_401.nxml--Cytokines
Caption: Whole cell lysates were harvested and Western blotting was conducted as described previously [**1**]  Cytokines influenced (alteration>2folds) by AGT silenceImmune-activatingIL-7IL-20CD40 ligandCXCL1CXCL11CXCL14TNFSF14ImmunosuppressiveIL-3IL-4IL-10FasFas ligand (FASL)CCL1CCL7SDF-1CCL28G-CSFGM-CSFEotaxin-2TNFSF12
Genes (12): CCL7, IL10, TNFSF14, IL7, CCL28, IL3, CCL1, TNFSF12, CXCL1, CXCL14, IL4, CXCL11
